Source: Rummagene, which extracts columns of genes from supplementary tables. Genes are given as human symbols even where the study used another organism, and not in the table's order.

Genes (11): CCR1 CCR10 CCR2 CCR3 CCR4 CCR5 CCR6 CCR7 CCR8 CCR9 MID1
Column: jir-14-267.nxml--Unnamed_0
Caption: for CC chemokine receptors and six tumor-infiltrating immune cells in LUAD. As shown in **Table 4**  The Cox Proportional Hazard Model of CC Chemokine Receptors and Six Tumor-Infiltrating Immune Cells in LUAD (TIMER)B_cellCD8_TcellCD4_TcellMacrophageNeutrophilDendriticCCR1CCR2CCR3CCR4CCR5CCR6CCR7CCR8CCR9CCR10

Genes (7): CCR2 CCR3 CCR4 CCR6 CCR7 CCR8 CCR9
Column: jir-14-267.nxml--Gene-CpG

Genes (10): CCR1 CCR10 CCR2 CCR3 CCR4 CCR5 CCR6 CCR7 CCR8 CCR9
Column: jir-14-267.nxml--Coef

Paper: PMC7872903
